Paper: PMC6090986
Gene lists read by software from the paper's tables and supplementary files (Rummagene). Names were converted to human gene symbols, whatever the organism studied; row order is not kept.

Column: 12929_2018_456_MOESM1_ESM.xls-H116CSCvsH116_DEG-Gene_id
Caption: RNAseq analysis was performed to compare the differential levels of genes between the HCT**1**  Table S1. All the differential genes analyzed using RNAseq shown in the attached excel file. (XLS 902 kb)
Genes (1456): AASDHPPT, ABCA3, ABCA5, ABCA7, ABCC2, ABCC4, ABCD3, ABCE1, ABCF2, ABLIM1, ABTB1, ABTB2, ACADVL, ACBD4, ACSS2, ADAMTS13, ADAMTS7, ADAMTSL5, ADAR, ADGRA3, ADGRB2, ADI1, ADM, ADORA2B, ADSL, ADSS2, AFG3L2, AGPAT4, AGPAT5, AGPS, AHCY, AHNAK, AHNAK2, AKAP13, ALDH1B1, ALDOA, ALDOC, ALG1, ALS2CL, ALYREF, AMD1, AMN, AMY2B, ANAPC1, ANGPTL4, ANKRD37, ANKRD40, ANKRD9, ANKZF1, ANLN, ANO1, ANO9, ANP32A, ANP32B, ANP32E, AOPEP, AP1G2, AP2M1, AP3M2, APEX1, API5, ARC, AREG, ARFGAP3, ARFGEF3, ARHGAP11A, ARHGEF39, ARID3A, ARID3B, ARL4C, ARL6IP1, ARMH1, ARRDC3, ARRDC4, ARSA, ARTN, ARVCF, ASF1B, ASPM, ATAD2, ATF3, ATF5, ATG16L2, ATG2A, ATG9B, ATIC, ATOSB, ATP2A2, ATP5F1A, ATP5F1B, ATP5PB, ATP6V1C2, ATPAF1, AUNIP, AURKA, AURKB, AVPI1, B4GALT5, BAG1, BAG2, BAIAP3, BAZ1B, BBC3, BCAM, BCL3, BCL6, BCLAF1, BHLHE40, BICDL1, BICDL2, BIK, BIRC3, BIRC5, BLM, BLOC1S2, BLTP1, BLVRB, BMERB1, BMP4, BMS1, BNIP3L, BRCA1, BRIP1, BRIX1, BRSK1, BTBD19, BTG1, BUB1, BUB1B, BUB3, BYSL, BZW2, C11orf68, C1QBP, C1QL4, C2CD3, C2CD4C, CACYBP, CAD, CALB2, CALCOCO1, CALD1, CALR, CAMK1D, CAMK2N1, CAPRIN1, CAPRIN2, CAV1, CBFA2T2, CBX2, CBX3, CBX5, CCAR1, CCDC186, CCDC34, CCDC85B, CCDC86, CCDC88B, CCNA2, CCNB1, CCNB2, CCND1, CCNF, CCNG2, CCNI, CCS, CCSER2, CCT2, CCT3, CCT4, CCT5, CCT6A, CD24, CD47, CD55, CD82, CDA, CDC123, CDC20, CDC25A, CDC45, CDC6, CDC7, CDCA2, CDCA3, CDCA4, CDCA5, CDCA7, CDCA7L, CDCA8, CDK1, CDK12, CDK18, CDK4, CDK5RAP3, CDKN1C, CDKN2B, CDT1, CEBPB, CEBPZ, CELSR3, CENPF, CENPM, CENPN, CENPO, CENPV, CEP55, CERS2, CFAP97, CGN, CHAC1, CHAF1A, CHAF1B, CHD4, CHEK1, CHERP, CHMP1B, CHRD, CHRNB1, CHTF8, CHUK, CIAPIN1, CIB1, CIP2A, CIRBP, CITED4, CKAP2, CKAP2L, CLDN3, CLDN4, CLDN7, CLIC3, CLIP4, CLK3, CLMN, CLN6, CLPTM1L, CLSPN, CNIH1, CNOT1, COA7, COG6, COL13A1, COL1A1, COL4A3, COL7A1, COMMD4, COPS3, CORIN, CORO6, CPA4, CPSF2, CPSF7, CPT1A, CREB5, CREBRF, CRELD1, CRIP2, CRLF1, CRYBG2, CSAD, CSE1L, CSNK1A1, CSRNP1, CSRP2, CTCF, CTIF, CTPS1, CUL1, CWF19L1, CXCL8, CXCR4, CYB5B, CYP24A1, CYP4F12, DAPK3, DARS2, DBF4, DBP, DCAF1, DCBLD2, DCLRE1A, DCTPP1, DCUN1D5, DDAH2, DDIAS, DDIT3, DDIT4, DDX1, DDX18, DDX21, DDX23, DDX3X, DDX46, DDX49, DDX54, DDX6, DEK, DENND1C, DENND3, DEPDC1, DEPDC1B, DEPP1, DESI1, DGKA, DGKH, DHFR, DHRS2, DHX29, DHX37, DHX9, DIAPH3, DIMT1, DIS3L, DKC1, DLAT, DLD, DLG5, DLGAP4, DLGAP5, DNAAF5, DNAH1, DNAJB2, DNAJC1, DNAJC11, DNAJC8, DNAJC9, DNHD1, DNM1, DNMT1, DOCK7, DPH2, DRAP1, DSCC1, DTL, DTYMK, DUS3L, DUSP1, DUSP5, DUSP6, DUSP8, DUT, DYNC2I1, DYNC2I2, DYNLL2, DYNLRB1, E2F1, E2F2, EARS2, EBF4, ECHDC1, ECT2, EDEM1, EEF1D, EEIG1, EFEMP2, EFR3B, EFTUD2, EGR1, EHBP1L1, EI24, EIF1AX, EIF2B1, EIF2S1, EIF3B, EIF3C, EIF3J, EIF4G2, EIF5, EIF5A, EIF5B, ELAC2, ELF3, ELK3, ELL2, EML2, EML6, EMP1, ENO2, ENOPH1, ENOSF1, EPOR, EPS8L1, ERCC1, ERCC6L, EREG, ERN1, ERRFI1, ESCO2, ESPL1, ESPN, ETF1, ETS1, EVI5L, EXD3, EXO1, EXOC5, EXOSC2, EXT1, F11R, FA2H, FADS3, FAM110C, FAM111A, FAM114A1, FAM162A, FAM193B, FANCA, FANCD2, FANCG, FANCI, FARSB, FBXL14, FBXO5, FCF1, FCHSD1, FDFT1, FECH, FEN1, FERMT1, FGD6, FGFBP1, FGFR1, FH, FHL1, FKBP4, FKBP5, FLAD1, FLNC, FOLR1, FOS, FOSL2, FOXD1, FOXM1, FOXO3, FOXO6, FTSJ3, FUS, FXYD5, FYN, FZD6, G3BP1, GABARAPL1, GADD45A, GADD45B, GALNT12, GALNT3, GART, GBP2, GCSH, GDF15, GDPD5, GDPGP1, GEM, GEMIN4, GEMIN5, GFM1, GFY, GGA3, GGT7, GINS1, GINS2, GINS3, GIPR, GJB3, GLIS2, GLRX, GLRX3, GMFB, GMNN, GMPS, GNG7, GNL3L, GOLGA2, GOLGA6L9, GOLGA7B, GOLGA8A, GOLGB1, GOT2, GPAM, GPATCH2L, GPATCH4, GPD2, GRB7, GRIP2, GRSF1, GRWD1, GSDMB, GSN, GSR, GSTO2, GTF2H3, GTF3C4, GTF3C6, GTPBP2, GTPBP4, GTSE1, GUF1, H1-2, H2AX, H2AZ1, H2BC5, H3-3B, HACD2, HAPLN3, HAS3, HAT1, HAUS6, HBE1, HBP1, HCFC1R1, HDAC5, HDAC6, HDGF, HEATR1, HECA, HELLS, HELZ2, HERC3, HERPUD1, HEXD, HGH1, HID1, HILPDA, HIVEP2, HJURP, HK2, HLA-A, HLA-B, HLA-F, HMGA1, HMGA2, HMGB1, HMGB2, HMGB3, HMGCL, HMGCS1, HMGN2, HMMR, HNRNPA3, HNRNPAB, HNRNPF, HNRNPH1, HNRNPM, HNRNPR, HNRNPU, HOOK2, HP1BP3, HPS6, HS6ST2, HSP90AA1, HSP90AB1, HSPA5, HSPA8, HSPA9, HSPBP1, HSPD1, HSPE1, HSPG2, HSPH1, IARS1, IARS2, IDE, IDI1, IDS, IDUA, IER3, IFRD2, IFT140, IFT27, IGFBP3, IL11, IL17RC, IL1RAP, IL4R, ILF2, IMP4, INSIG1, INSIG2, INTS14, IPO11, IPO5, IPO9, IQANK1, IREB2, IRF2BP2, IRF6, IRF7, IRS2, ISG20, ISG20L2, ISOC1, ITGA2, ITGA7, ITGAX, ITPKA, ITPRIPL2, IVD, IZUMO4, JADE2, JPT2, JUN, JUNB, JUND, KARS1, KCMF1, KCNK1, KCTD11, KCTD3, KDELR3, KDM1A, KDM3A, KDM3B, KDM4B, KDM5B, KDM5C, KDM6B, KDM7A, KEAP1, KIAA0040, KIAA0513, KIF11, KIF12, KIF14, KIF18A, KIF18B, KIF20A, KIF20B, KIF22, KIF23, KIF2C, KIF3B, KIF4A, KIFC1, KITLG, KLF4, KLF5, KLF6, KLHDC4, KLHL21, KLHL24, KMT2C, KMT5C, KNL1, KNSTRN, KPNA2, KPNA3, KRT10, KRT15, KRT23, KRTAP2-3, L1CAM, LAMB2, LAMB3, LAMC2, LAP3, LARP1, LARP4, LARS2, LAS1L, LAT2, LCN2, LDHB, LDHD, LETM1, LIG1, LIPG, LMNB1, LMNB2, LMNTD2, LMTK3, LOC400499, LOXL2, LPCAT4, LPIN1, LPIN3, LPP, LRATD2, LRP1, LRPPRC, LSG1, LSM5, LSR, LTBP4, LTK, LYST, M6PR, MACROH2A2, MAD2L1, MAEA, MAFF, MAGED2, MAGOHB, MAK16, MALL, MAOB, MAP1B, MAP1LC3B, MAP2K4, MAP3K10, MAPK15, MAPK8IP3, MAPKBP1, MAPRE3, MARF1, MARK4, MARS2, MAST1, MASTL, MATCAP1, MBD6, MBOAT2, MCCC2, MCF2L, MCM10, MCM2, MCM3, MCM4, MCM5, MCM6, MCM7, MCM8, MCMBP, MEF2D, MEGF6, MEIS3, MELK, MEPCE, METAP2, METTL13, METTL16, METTL8, MFGE8, MFN2, MGME1, MICAL1, MIEF1, MINDY2, MKI67, MKNK2, MLXIPL, MMP17, MMS22L, MNMIP1, MOB3A, MORC4, MRC2, MRFAP1, MRPL1, MRPL11, MRPL13, MRPL20, MRPL3, MRPL35, MRPL49, MRPS12, MRPS16, MRPS27, MRPS7, MRTO4, MSH2, MSH6, MSLN, MSMO1, MSX1, MT1E, MTARC1, MTBP, MTCL2, MTHFD1, MTHFD2, MTHFR, MTMR11, MTMR2, MTUS1, MVD, MXD1, MXI1, MYBL2, MYH14, MYL9, MYO15A, MYO15B, MYO19, MYO5C, NAA15, NAA50, NABP1, NABP2, NAE1, NAGK, NARF, NASP, NAT10, NBN, NCAPD2, NCAPD3, NCAPG, NCAPG2, NCAPH, NCBP1, NCLN, NCOA5, NDC1, NDC80, NDRG1, NDUFAB1, NDUFAF8, NEK2, NEU1, NFIL3, NFKB2, NFRKB, NGEF, NGFR, NHP2, NINL, NIP7, NIPA2, NKTR, NLE1, NLGN2, NLN, NLRP1, NLRP2, NME1, NMU, NOC2L, NOC3L, NOL11, NOL9, NOLC1, NOP14, NOP56, NOP58, NOVA2, NOXA1, NPC1, NPEPPS, NPTN, NQO1, NR1D1, NR2F1, NR4A1, NSD1, NSD2, NSMAF, NUCB2, NUCKS1, NUCLEOLIN, NUDCD1, NUDT15, NUDT4, NUP107, NUP133, NUP153, NUP155, NUP188, NUP205, NUP210, NUP43, NUP50, NUP62, NUP88, NUP93, NUSAP1, NXN, NYAP1, OAS3, OBSCN, OCIAD2, ODAD1, ODC1, OLFM1, ONECUT2, OPLAH, OPTN, ORC1, ORC5, ORC6, OSBPL2, OSGIN1, OTUD1, OTUD6B, OXCT1, P4HA1, P4HA2, PA2G4, PAG1, PAICS, PAK1IP1, PAK2, PALM3, PAN2, PARD6B, PARP1, PARVA, PASK, PBK, PBXIP1, PC, PCBD1, PCGF6, PCLAF, PCNA, PDCD11, PDCD4, PDE12, PDE2A, PDE4B, PDE4DIP, PDGFA, PDGFB, PDK1, PDSS1, PDZD7, PEAR1, PEBP1, PER1, PES1, PFAS, PFKFB4, PFN2, PGAM5, PGGHG, PGPEP1, PHB1, PHB2, PHF1, PHF19, PHF5A, PHLDB2, PIK3CD, PIM1, PIMREG, PINK1, PIP5KL1, PJA2, PKD1L2, PKIB, PKMYT1, PLAGL1, PLAUR, PLCB4, PLCD1, PLEC, PLEKHB1, PLEKHG4, PLEKHG5, PLEKHH2, PLIN5, PLK1, PLK4, PLOD2, PLXNA3, PM20D2, PMEPA1, PNO1, PNPLA8, PNRC1, POFUT1, POFUT2, POFUT4, POGLUT3, POLA1, POLA2, POLDIP2, POLE, POLE2, POLE3, POLR1A, POLR1B, POLR1E, POLR1F, POLR2D, POLR3G, POLR3H, POP1, PPARD, PPAT, PPFIA4, PPIE, PPIF, PPIH, PPIL1, PPP1R13L, PPP1R15A, PPP1R3B, PPP1R8, PPP2R1B, PPP2R5B, PPRC1, PPT1, PRC1, PRDX3, PRELID1, PRIM1, PRKCG, PRKRIP1, PRMT5, PRPF19, PRPF4, PRPF40A, PRPF8, PRPS1, PRR11, PRR36, PRSS22, PRSS8, PSAT1, PSIP1, PSMA3, PSMA4, PSMB2, PSMC1, PSMC3, PSMD1, PSMD11, PSMD2, PSME3, PSMG1, PSPC1, PSPH, PTDSS1, PTGFRN, PTK2B, PTPN12, PTPRH, PTPRM, PTTG1, PUM3, PUS7, PVR, PWP1, PYCR3, QSOX1, QTRT2, RAB35, RAB5B, RAB6B, RAC2, RACGAP1, RAD51, RAD51AP1, RAD51C, RAD54L, RAN, RANBP1, RANGAP1, RARA, RBBP4, RBBP7, RBL1, RBM12, RBM12B, RBM14, RBM3, RBMX, RCC1, RCC1L, RCC2, RECQL4, RELA, RELB, RFC2, RFC3, RFC4, RFC5, RFWD3, RFX3, RGL3, RGS9, RHBDF1, RHOBTB3, RHOC, RHPN1, RICTOR, RIOK3, RIOX2, RMI1, RNF215, RNF223, RNF24, RNF4, RPA1, RPA2, RPF1, RPIA, RPL7L1, RPS6KA4, RPSA, RPUSD1, RRAS, RRM1, RRM2, RRN3, RRS1, RUVBL1, S100A14, SAAL1, SACK1A, SACK1D, SAMD4A, SAPCD2, SART3, SAT1, SAT2, SAXO4, SBNO2, SC5D, SCARA3, SDC4, SEC31A, SEC31B, SEMA3B, SEMA4B, SEMA7A, SENP3, SEPTIN4, SERBP1, SERPINA1, SERPINB1, SERPINB9, SERPINH1, SERTAD2, SESN2, SET, SETD6, SETD7, SF1, SF3A3, SF3B3, SFN, SFPQ, SFT2D2, SFXN1, SFXN3, SFXN4, SGO2, SH2D3A, SH2D4A, SH3BGRL3, SHB, SHC2, SHCBP1, SHMT1, SIGIRR, SINHCAF, SIPA1, SIVA1, SKA2, SKA3, SKP2, SLBP, SLC12A4, SLC16A1, SLC16A14, SLC19A1, SLC22A17, SLC22A31, SLC25A15, SLC25A27, SLC25A3, SLC25A37, SLC26A11, SLC29A1, SLC29A4, SLC30A6, SLC38A1, SLC38A5, SLC39A13, SLC39A14, SLC45A1, SLC4A2, SLC5A6, SLC67A1, SLC6A6, SLC75A1, SLC9A1, SLC9A7, SLCO4A1, SLIRP, SLPI, SMARCC1, SMARCD1, SMC1A, SMC2, SMC4, SMIM14, SMIM15, SMIM29, SMPD4, SNRNP25, SNRNP40, SNRPD1, SNRPD3, SNRPF, SNX5, SOCS3, SORD, SPAG4, SPAG5, SPC25, SPDL1, SPEG, SPG7, SPHK1, SPIRE2, SPNS2, SPR, SRM, SRP72, SRPK1, SRSF1, SRSF10, SRSF2, SRSF3, SRSF6, SRSF7, SRSF8, SSRP1, STARD3, STARD4, STARD7, STARD9, STAT2, STAT3, STIL, STK40, STMN1, STOML2, STRC, STX16, STX1A, STXBP1, STXBP2, SUPT16H, SUZ12, SYK, SYNCRIP, SYNE2, SYNPO, SYT1, SYT17, SZT2, TACC3, TAF15, TAF2, TAF9, TANC2, TARDBP, TBC1D17, TBC1D32, TBC1D8, TBCD, TCEA2, TCF19, TCIRG1, TCOF1, TCP1, TENT5B, TERF2, TEX10, TEX261, TFAM, TFAP4, TFDP1, TFE3, TFRC, TGFB1, TGFBRAP1, TGM2, TGS1, THAP12, THOC5, THOP1, THRAP3, TICRR, TIMCC, TIMELESS, TIMM13, TIMM17A, TIMM21, TIMM23, TIMM8B, TIMP1, TIMP2, TINAGL1, TINCR, TIPIN, TJP3, TK1, TLCD3A, TLE2, TMA16, TMBIM1, TMC4, TMEM120A, TMEM123, TMEM158, TMEM201, TMEM41B, TMEM44, TMEM59L, TMEM63A, TMEM64, TMEM65, TMEM74B, TMEM97, TMF1, TMPO, TMSB10, TMSB4X, TMX2, TNFAIP3, TNFRSF10D, TNFRSF11A, TNFRSF25, TNFSF9, TNIP1, TNK2, TNPO2, TNS4, TNXB, TOE1, TOMM22, TOMM40, TONSL, TOP2A, TOPBP1, TOR1A, TOR3A, TP53INP1, TP53INP2, TPCN1, TPD52L2, TPX2, TRA2A, TRA2B, TRAPPC6A, TRIM14, TRIM8, TRIO, TRIP13, TRIP6, TRMT10C, TROAP, TRPT1, TRUB1, TRUB2, TSC22D2, TSC22D3, TSC22D4, TSLIG3B, TSN, TSPAN13, TSR1, TTC27, TTF2, TTK, TTLL3, TUBA1B, TUBA1C, TUBB, TUBB4B, TUBG2, TUBGCP3, TXLNG, TYMS, UBAP2L, UBE2C, UBE2S, UBR3, UBTF, UCK2, UGGT1, UHRF1, ULK1, UMPS, UNG, URB1, URB2, URM1, USP1, USP13, USP49, USP5, UTP11, UTP14A, UTP15, UTP20, UTP4, VAC14, VBP1, VCAN, VEGFA, VGF, VMA21, VRK1, VSIR, VTI1A, VWA5A, VWA5B2, WASHC5, WBP2, WDHD1, WDR12, WDR19, WDR27, WDR3, WDR4, WDR45B, WDR5, WDR54, WDR75, WDR76, WDR77, WDR82, WEE1, WHRN, WNT7A, WNT7B, WNT9A, WSB1, WWP2, XPO1, XPO4, XPO6, XRCC2, XRCC5, XRCC6, YDJC, YIPF2, YOD1, YPEL2, YPEL3, YPEL5, YTHDF3, YWHAE, YWHAH, ZC3H13, ZC3H4, ZC3H7B, ZFP36, ZFP91, ZFYVE28, ZMPSTE24, ZMYM2, ZNF292, ZNF367, ZNF558, ZSWIM4, ZSWIM6, ZSWIM8, ZW10, ZWINT

Column: 12929_2018_456_MOESM1_ESM.xls-H116CSCvsH116_DEG-Associated_Gene_Name
Genes (1454): AASDHPPT, ABCA3, ABCA5, ABCA7, ABCC2, ABCC4, ABCD3, ABCE1, ABCF2, ABLIM1, ABTB1, ABTB2, ACADVL, ACBD4, ACSS2, ADAMTS13, ADAMTS7, ADAMTSL5, ADAR, ADGRA3, ADGRB2, ADI1, ADM, ADORA2B, ADSL, ADSS2, AFG3L2, AGPAT4, AGPAT5, AGPS, AHCY, AHNAK, AHNAK2, AKAP13, ALDH1B1, ALDOA, ALDOC, ALG1, ALS2CL, ALYREF, AMD1, AMN, AMY2B, ANAPC1, ANGPTL4, ANKRD37, ANKRD40, ANKRD9, ANKZF1, ANLN, ANO1, ANO9, ANP32A, ANP32B, ANP32E, AOPEP, AP1G2, AP2M1, AP3M2, APEX1, API5, ARC, AREG, ARFGAP3, ARFGEF3, ARHGAP11A, ARHGEF39, ARID3A, ARID3B, ARL4C, ARL6IP1, ARMH1, ARRDC3, ARRDC4, ARSA, ARTN, ARVCF, ASF1B, ASPM, ATAD2, ATF3, ATF5, ATG16L2, ATG2A, ATG9B, ATIC, ATOSB, ATP2A2, ATP5F1A, ATP5F1B, ATP5PB, ATP6V1C2, ATPAF1, AUNIP, AURKA, AURKB, AVPI1, B4GALT5, BAG1, BAG2, BAIAP3, BAZ1B, BBC3, BCAM, BCL3, BCL6, BCLAF1, BHLHE40, BICDL1, BICDL2, BIK, BIRC3, BIRC5, BLM, BLOC1S2, BLTP1, BLVRB, BMERB1, BMP4, BMS1, BNIP3L, BRCA1, BRIP1, BRIX1, BRSK1, BTBD19, BTG1, BUB1, BUB1B, BUB3, BYSL, BZW2, C11orf68, C1QBP, C1QL4, C2CD3, C2CD4C, CACYBP, CAD, CALB2, CALCOCO1, CALD1, CALR, CAMK1D, CAMK2N1, CAPRIN1, CAPRIN2, CAV1, CBFA2T2, CBX2, CBX3, CBX5, CCAR1, CCDC186, CCDC34, CCDC85B, CCDC86, CCDC88B, CCNA2, CCNB1, CCNB2, CCND1, CCNF, CCNG2, CCNI, CCS, CCSER2, CCT2, CCT3, CCT4, CCT5, CCT6A, CD24, CD47, CD55, CD82, CDA, CDC123, CDC20, CDC25A, CDC45, CDC6, CDC7, CDCA2, CDCA3, CDCA4, CDCA5, CDCA7, CDCA7L, CDCA8, CDK1, CDK12, CDK18, CDK4, CDK5RAP3, CDKN1C, CDKN2B, CDT1, CEBPB, CEBPZ, CELSR3, CENPF, CENPM, CENPN, CENPO, CENPV, CEP55, CERS2, CFAP97, CGN, CHAC1, CHAF1A, CHAF1B, CHD4, CHEK1, CHERP, CHMP1B, CHRD, CHRNB1, CHTF8, CHUK, CIAPIN1, CIB1, CIP2A, CIRBP, CITED4, CKAP2, CKAP2L, CLDN3, CLDN4, CLDN7, CLIC3, CLIP4, CLK3, CLMN, CLN6, CLPTM1L, CLSPN, CNIH1, CNOT1, COA7, COG6, COL13A1, COL1A1, COL4A3, COL7A1, COMMD4, COPS3, CORIN, CORO6, CPA4, CPSF2, CPSF7, CPT1A, CREB5, CREBRF, CRELD1, CRIP2, CRLF1, CRYBG2, CSAD, CSE1L, CSNK1A1, CSRNP1, CSRP2, CTCF, CTIF, CTPS1, CUL1, CWF19L1, CXCL8, CXCR4, CYB5B, CYP24A1, CYP4F12, DAPK3, DARS2, DBF4, DBP, DCAF1, DCBLD2, DCLRE1A, DCTPP1, DCUN1D5, DDAH2, DDIAS, DDIT3, DDIT4, DDX1, DDX18, DDX21, DDX23, DDX3X, DDX46, DDX49, DDX54, DDX6, DEK, DENND1C, DENND3, DEPDC1, DEPDC1B, DEPP1, DESI1, DGKA, DGKH, DHFR, DHRS2, DHX29, DHX37, DHX9, DIAPH3, DIMT1, DIS3L, DKC1, DLAT, DLD, DLG5, DLGAP4, DLGAP5, DNAAF5, DNAH1, DNAJB2, DNAJC1, DNAJC11, DNAJC8, DNAJC9, DNHD1, DNM1, DNMT1, DOCK7, DPH2, DRAP1, DSCC1, DTL, DTYMK, DUS3L, DUSP1, DUSP5, DUSP6, DUSP8, DUT, DYNC2I1, DYNC2I2, DYNLL2, DYNLRB1, E2F1, E2F2, EARS2, EBF4, ECHDC1, ECT2, EDEM1, EEF1D, EEIG1, EFEMP2, EFR3B, EFTUD2, EGR1, EHBP1L1, EI24, EIF1AX, EIF2B1, EIF2S1, EIF3B, EIF3C, EIF3J, EIF4G2, EIF5, EIF5A, EIF5B, ELAC2, ELF3, ELK3, ELL2, EML2, EML6, EMP1, ENO2, ENOPH1, ENOSF1, EPOR, EPS8L1, ERCC1, ERCC6L, EREG, ERN1, ERRFI1, ESCO2, ESPL1, ESPN, ETF1, ETS1, EVI5L, EXD3, EXO1, EXOC5, EXOSC2, EXT1, F11R, FA2H, FADS3, FAM110C, FAM111A, FAM114A1, FAM162A, FAM193B, FANCA, FANCD2, FANCG, FANCI, FARSB, FBXL14, FBXO5, FCF1, FCHSD1, FDFT1, FECH, FEN1, FERMT1, FGD6, FGFBP1, FGFR1, FH, FHL1, FKBP4, FKBP5, FLAD1, FLNC, FOLR1, FOS, FOSL2, FOXD1, FOXM1, FOXO3, FOXO6, FTSJ3, FUS, FXYD5, FYN, FZD6, G3BP1, GABARAPL1, GADD45A, GADD45B, GALNT12, GALNT3, GART, GBP2, GCSH, GDF15, GDPD5, GDPGP1, GEM, GEMIN4, GEMIN5, GFM1, GFY, GGA3, GGT7, GINS1, GINS2, GINS3, GIPR, GJB3, GLIS2, GLRX, GLRX3, GMFB, GMNN, GMPS, GNG7, GNL3L, GOLGA2, GOLGA6L9, GOLGA7B, GOLGA8A, GOLGB1, GOT2, GPAM, GPATCH2L, GPATCH4, GPD2, GRB7, GRIP2, GRSF1, GRWD1, GSDMB, GSN, GSR, GSTO2, GTF2H3, GTF3C4, GTF3C6, GTPBP2, GTPBP4, GTSE1, GUF1, H1-2, H2AX, H2AZ1, H2BC5, H3-3B, HACD2, HAPLN3, HAS3, HAT1, HAUS6, HBE1, HBP1, HCFC1R1, HDAC5, HDAC6, HDGF, HEATR1, HECA, HELLS, HELZ2, HERC3, HERPUD1, HEXD, HGH1, HID1, HILPDA, HIVEP2, HJURP, HK2, HLA-A, HLA-B, HLA-F, HMGA1, HMGA2, HMGB1, HMGB2, HMGB3, HMGCL, HMGCS1, HMGN2, HMMR, HNRNPA3, HNRNPAB, HNRNPF, HNRNPH1, HNRNPM, HNRNPR, HNRNPU, HOOK2, HP1BP3, HPS6, HS6ST2, HSP90AA1, HSP90AB1, HSPA5, HSPA8, HSPA9, HSPBP1, HSPD1, HSPE1, HSPG2, HSPH1, IARS1, IARS2, IDE, IDI1, IDS, IDUA, IER3, IFRD2, IFT140, IFT27, IGFBP3, IL11, IL17RC, IL1RAP, IL4R, ILF2, IMP4, INSIG1, INSIG2, INTS14, IPO11, IPO5, IPO9, IQANK1, IREB2, IRF2BP2, IRF6, IRF7, IRS2, ISG20, ISG20L2, ISOC1, ITGA2, ITGA7, ITGAX, ITPKA, ITPRIPL2, IVD, IZUMO4, JADE2, JUN, JUNB, JUND, KARS1, KCMF1, KCNK1, KCTD11, KCTD3, KDELR3, KDM1A, KDM3A, KDM3B, KDM4B, KDM5B, KDM5C, KDM6B, KDM7A, KEAP1, KIAA0040, KIAA0513, KIF11, KIF12, KIF14, KIF18A, KIF18B, KIF20A, KIF20B, KIF22, KIF23, KIF2C, KIF3B, KIF4A, KIFC1, KITLG, KLF4, KLF5, KLF6, KLHDC4, KLHL21, KLHL24, KMT2C, KMT5C, KNL1, KNSTRN, KPNA2, KPNA3, KRT10, KRT15, KRT23, KRTAP2-3, L1CAM, LAMB2, LAMB3, LAMC2, LAP3, LARP1, LARP4, LARS2, LAS1L, LAT2, LCN2, LDHB, LDHD, LETM1, LIG1, LIPG, LMNB1, LMNB2, LMNTD2, LMTK3, LOXL2, LPCAT4, LPIN1, LPIN3, LPP, LRATD2, LRP1, LRPPRC, LSG1, LSM5, LSR, LTBP4, LTK, LYST, M6PR, MACROH2A2, MAD2L1, MAEA, MAFF, MAGED2, MAGOHB, MAK16, MALL, MAOB, MAP1B, MAP1LC3B, MAP2K4, MAP3K10, MAPK15, MAPK8IP3, MAPKBP1, MAPRE3, MARF1, MARK4, MARS2, MAST1, MASTL, MATCAP1, MBD6, MBOAT2, MCCC2, MCF2L, MCM10, MCM2, MCM3, MCM4, MCM5, MCM6, MCM7, MCM8, MCMBP, MEF2D, MEGF6, MEIS3, MELK, MEPCE, METAP2, METTL13, METTL16, METTL8, MFGE8, MFN2, MGME1, MICAL1, MIEF1, MINDY2, MKI67, MKNK2, MLXIPL, MMP17, MMS22L, MNMIP1, MOB3A, MORC4, MRC2, MRFAP1, MRPL1, MRPL11, MRPL13, MRPL20, MRPL3, MRPL35, MRPL49, MRPS12, MRPS16, MRPS27, MRPS7, MRTO4, MSH2, MSH6, MSLN, MSMO1, MSX1, MT1E, MTBP, MTCL2, MTHFD1, MTHFD2, MTHFR, MTMR11, MTMR2, MTUS1, MVD, MXD1, MXI1, MYBL2, MYH14, MYL9, MYO15A, MYO15B, MYO19, MYO5C, NAA15, NAA50, NABP1, NABP2, NAE1, NAGK, NARF, NASP, NAT10, NBN, NCAPD2, NCAPD3, NCAPG, NCAPG2, NCAPH, NCBP1, NCLN, NCOA5, NDC1, NDC80, NDRG1, NDUFAB1, NDUFAF8, NEK2, NEU1, NFIL3, NFKB2, NFRKB, NGEF, NGFR, NHP2, NINL, NIP7, NIPA2, NKTR, NLE1, NLGN2, NLN, NLRP1, NLRP2, NME1, NMU, NOC2L, NOC3L, NOL11, NOL9, NOLC1, NOMO2, NOP14, NOP56, NOP58, NOVA2, NOXA1, NPC1, NPEPPS, NPTN, NQO1, NR1D1, NR2F1, NR4A1, NSD1, NSD2, NSMAF, NUCB2, NUCKS1, NUCLEOLIN, NUDCD1, NUDT15, NUDT4, NUP107, NUP133, NUP153, NUP155, NUP188, NUP205, NUP210, NUP43, NUP50, NUP62, NUP88, NUP93, NUSAP1, NXN, NYAP1, OAS3, OBSCN, OCIAD2, ODAD1, ODC1, OLFM1, ONECUT2, OPLAH, OPTN, ORC1, ORC5, ORC6, OSBPL2, OSGIN1, OTUD1, OTUD6B, OXCT1, P4HA1, P4HA2, PA2G4, PAG1, PAICS, PAK1IP1, PAK2, PALM3, PAN2, PARD6B, PARP1, PARVA, PASK, PBK, PBXIP1, PC, PCBD1, PCGF6, PCLAF, PCNA, PDCD11, PDCD4, PDE12, PDE2A, PDE4B, PDE4DIP, PDGFA, PDGFB, PDK1, PDSS1, PDZD7, PEAR1, PEBP1, PER1, PES1, PFAS, PFKFB4, PFN2, PGAM5, PGGHG, PGPEP1, PHB1, PHB2, PHF1, PHF19, PHF5A, PHLDB2, PIK3CD, PIM1, PIMREG, PINK1, PIP5KL1, PJA2, PKD1L2, PKIB, PKMYT1, PLAGL1, PLAUR, PLCB4, PLCD1, PLEC, PLEKHB1, PLEKHG4, PLEKHG5, PLEKHH2, PLIN5, PLK1, PLK4, PLOD2, PLXNA3, PM20D2, PMEPA1, PNO1, PNPLA8, PNRC1, POFUT1, POFUT2, POFUT4, POGLUT3, POLA1, POLA2, POLDIP2, POLE, POLE2, POLE3, POLR1A, POLR1B, POLR1E, POLR1F, POLR2D, POLR3G, POLR3H, POP1, PPARD, PPAT, PPFIA4, PPIE, PPIF, PPIH, PPIL1, PPP1R13L, PPP1R15A, PPP1R3B, PPP1R8, PPP2R1B, PPP2R5B, PPRC1, PPT1, PRC1, PRDX3, PRELID1, PRIM1, PRKCG, PRKRIP1, PRMT5, PRPF19, PRPF4, PRPF40A, PRPF8, PRPS1, PRR11, PRR36, PRSS22, PRSS8, PSAT1, PSIP1, PSMA3, PSMA4, PSMB2, PSMC1, PSMC3, PSMD1, PSMD11, PSMD2, PSME3, PSMG1, PSPC1, PSPH, PTDSS1, PTGFRN, PTK2B, PTPN12, PTPRH, PTPRM, PTTG1, PUM3, PUS7, PVR, PWP1, PYCR3, QSOX1, QTRT2, RAB35, RAB5B, RAB6B, RAC2, RACGAP1, RAD51, RAD51AP1, RAD51C, RAD54L, RAN, RANBP1, RANGAP1, RARA, RBBP4, RBBP7, RBL1, RBM12, RBM12B, RBM14, RBM3, RBMX, RCC1, RCC1L, RCC2, RECQL4, RELA, RELB, RFC2, RFC3, RFC4, RFC5, RFWD3, RFX3, RGL3, RGS9, RHBDF1, RHOBTB3, RHOC, RHPN1, RICTOR, RIOK3, RIOX2, RMI1, RNF215, RNF223, RNF24, RNF4, RPA1, RPA2, RPF1, RPIA, RPL7L1, RPS6KA4, RPSA, RPUSD1, RRAS, RRM1, RRM2, RRN3, RRS1, RUVBL1, S100A14, SAAL1, SACK1A, SACK1D, SAMD4A, SAPCD2, SART3, SAT1, SAT2, SAXO4, SBNO2, SC5D, SCARA3, SDC4, SEC31A, SEC31B, SEMA3B, SEMA4B, SEMA7A, SENP3, SERBP1, SERPINA1, SERPINB1, SERPINB9, SERPINH1, SERTAD2, SESN2, SET, SETD6, SETD7, SF1, SF3A3, SF3B3, SFN, SFPQ, SFT2D2, SFXN1, SFXN3, SFXN4, SGO2, SH2D3A, SH2D4A, SH3BGRL3, SHB, SHC2, SHCBP1, SHMT1, SIGIRR, SINHCAF, SIPA1, SIVA1, SKA2, SKA3, SKP2, SLBP, SLC12A4, SLC16A1, SLC16A14, SLC19A1, SLC22A17, SLC22A31, SLC25A15, SLC25A27, SLC25A3, SLC25A37, SLC26A11, SLC29A1, SLC29A4, SLC30A6, SLC38A1, SLC38A5, SLC39A13, SLC39A14, SLC45A1, SLC4A2, SLC5A6, SLC67A1, SLC6A6, SLC75A1, SLC9A1, SLC9A7, SLCO4A1, SLIRP, SLPI, SMARCC1, SMARCD1, SMC1A, SMC2, SMC4, SMIM14, SMIM15, SMIM29, SMPD4, SNRNP25, SNRNP40, SNRPD1, SNRPD3, SNRPF, SNX5, SOCS3, SOD2, SORD, SPAG4, SPAG5, SPC25, SPDL1, SPEG, SPG7, SPHK1, SPIRE2, SPNS2, SPR, SRM, SRP72, SRPK1, SRSF1, SRSF10, SRSF2, SRSF3, SRSF6, SRSF7, SRSF8, SSRP1, STARD3, STARD4, STARD7, STARD9, STAT2, STAT3, STIL, STK40, STMN1, STOML2, STRC, STX16, STX1A, STXBP1, STXBP2, SUPT16H, SUZ12, SYK, SYNCRIP, SYNE2, SYNPO, SYT1, SYT17, SZT2, TACC3, TAF15, TAF2, TAF9, TANC2, TARDBP, TBC1D17, TBC1D32, TBC1D8, TBCD, TCEA2, TCF19, TCIRG1, TCOF1, TCP1, TENT5B, TERF2, TEX10, TEX261, TFAM, TFAP4, TFDP1, TFE3, TFRC, TGFB1, TGFBRAP1, TGM2, TGS1, THAP12, THOC5, THOP1, THRAP3, TICRR, TIMCC, TIMELESS, TIMM13, TIMM17A, TIMM21, TIMM23, TIMM8B, TIMP1, TIMP2, TINAGL1, TINCR, TIPIN, TJP3, TK1, TLCD3A, TLE2, TMA16, TMBIM1, TMC4, TMEM120A, TMEM123, TMEM158, TMEM201, TMEM41B, TMEM44, TMEM59L, TMEM63A, TMEM64, TMEM65, TMEM74B, TMEM97, TMF1, TMPO, TMSB10, TMSB4X, TMX2, TNFAIP3, TNFRSF10D, TNFRSF11A, TNFRSF25, TNFSF9, TNIP1, TNK2, TNPO2, TNS4, TNXB, TOE1, TOMM22, TOMM40, TONSL, TOP2A, TOPBP1, TOR1A, TOR3A, TP53INP1, TP53INP2, TPCN1, TPD52L2, TPX2, TRA2A, TRA2B, TRAPPC6A, TRIM14, TRIM8, TRIO, TRIP13, TRIP6, TRMT10C, TROAP, TRPT1, TRUB1, TRUB2, TSC22D2, TSC22D3, TSC22D4, TSLIG3B, TSN, TSPAN13, TSR1, TTC27, TTF2, TTK, TTLL3, TUBA1B, TUBA1C, TUBB, TUBB4B, TUBG2, TUBGCP3, TXLNG, TYMS, UBAP2L, UBE2C, UBE2S, UBR3, UBTF, UCK2, UGGT1, UHRF1, ULK1, UMPS, UNG, URB1, URB2, URM1, USP1, USP13, USP49, USP5, UTP11, UTP14A, UTP15, UTP20, UTP4, VAC14, VBP1, VCAN, VEGFA, VGF, VMA21, VRK1, VSIR, VTI1A, VWA5A, VWA5B2, WASHC5, WBP2, WDHD1, WDR12, WDR19, WDR27, WDR3, WDR4, WDR45B, WDR5, WDR54, WDR75, WDR76, WDR77, WDR82, WEE1, WHRN, WNT7A, WNT7B, WNT9A, WSB1, WWP2, XPO1, XPO4, XPO6, XRCC2, XRCC5, XRCC6, YDJC, YIPF2, YOD1, YPEL2, YPEL3, YPEL5, YTHDF3, YWHAE, YWHAH, ZC3H13, ZC3H4, ZC3H7B, ZFP36, ZFP91, ZFYVE28, ZMPSTE24, ZMYM2, ZNF292, ZNF367, ZNF558, ZSWIM4, ZSWIM6, ZSWIM8, ZW10, ZWINT

Column: 12929_2018_456_MOESM5_ESM.docx-0-Gene
Caption: associated with poor survival in four cohorts of the clinical trial datasets GSE28814, GSE28722, GSE412**5**  Table S2. Upregulated genes associated with the Wnt signaling pathway in HCT116-derived tumorspheres (analyzed using PANTHER, http://pantherdb.org/). (DOCX 14 kb)
Genes (10): CELSR3, GNG7, PLCB4, PPARD, PPP2R5B, PRKCG, TLE2, WNT7A, WNT7B, WNT9A
